Paper: PMC5843898
Source: Rummagene, which extracts columns of genes from supplementary tables. Genes are given as human symbols even where the study used another organism, and not in the table's order.

Column: leu2017291x5.xlsx-Table_S9-Unnamed_1
Caption: Click here for additional data file
Genes (21): ATM, BIRC3, BRAF, CCND2, DDX3X, EGR2, FBXW7, IRF4, KLHL6, KRAS, MED12, MGA, MYD88, NFKBIE, NOTCH1, NXF1, POT1, SF3B1, TP53, XPO1, ZNF292

Column: leu2017291x4.xlsx-Table_S7-Unnamed_1
Caption: Click here for additional data file
Genes (28): ATM, BCOR, BIRC3, BRAF, CCND2, DDX3X, DTX1, EGR2, FBXW7, IRF4, KLHL6, KRAS, MED12, MGA, MYD88, NFKBIE, NOTCH1, NRAS, NXF1, PIM1, POT1, RPS15, SF3B1, TP53, TRAF3, XPO1, ZMYM3, ZNF292

Column: leu2017291a.nxml--Multivariate_Fine-Gray_regression_model_for_TTFT
Genes (5): ATM, BRAF, MGA, NOTCH1, SF3B1

Column: leu2017291x2.xlsx-Table_S1-Unnamed_20
Caption: Click here for additional data file
Genes (7): BIRC3, BRAF, EGR2, MYD88, NFKBIE, NOTCH1, TP53

Column: leu2017291x3.xlsx-Table_S3-Table_S3_Acces-Array_Fluidigm_primers_for_deep-targeted_NGS
Caption: Click here for additional data file
Genes (23): BCOR, BRAF, CCND2, DDX3X, DTX1, EGR2, FBXW7, IRF4, KLHL6, KRAS, MED12, MGA, MYD88, NFKBIE, NRAS, NXF1, PIM1, POT1, RPS15, TRAF3, XPO1, ZMYM3, ZNF292
